Paper: PMC5724504
Source: Rummagene, which extracts columns of genes from supplementary tables. Genes are given as human symbols even where the study used another organism, and not in the table's order.

Column: TERM-11-3178.nxml--Gene
Caption: on B. mori and A. mylitta scaffolds (seeded at 5 × 105 cells/scaffold) in SkGM‐**2**  Primer InformationSDHAACTABTBPMYOD1MYF5ACTA1MYH1MYH7
Genes (7): MYH7, MYOD1, MYF5, MYH1, SDHA, TBP, ACTA1
